Gene lists read by software from the paper's tables and supplementary files (Rummagene). Names were converted to human gene symbols, whatever the organism studied; row order is not kept.

Genes (7): AHSG CCL2 ICAM3 IFNA1 IL4 MBL2 TMPRSS2
Column: fgene-11-578523.nxml--Gene
Caption: 10 genes: ICAM3, IFN-γ, CCL2, CCL5, AHSG, MBL, Furin, TMPRSS2, IL4, and CD209 promoter. **Table 1**  Common single nucleotide polymorphisms in host genes related to SARS-CoV-1 infectionCCL2MBLRANTES (CCL5)AHSGICAM3IFN-γCD209 promoterIL4TMPRSS2Furin

Paper: PMC7567011
